Paper: PMC7336272
Source: Rummagene, which extracts columns of genes from supplementary tables. Genes are given as human symbols even where the study used another organism, and not in the table's order.

Column: MSB-16-e9380-s005.xlsx-Table_EV4-Protein
Caption: controls with no selection pressure, biological replicates, incrementally differing conditions and different fitness assays (**Table EV4**)  Table EV4  Click here for additional data file
Genes (10): HRAS, CALM1, UBE2I, TPK1, ADRB2, SUMO1, MAPK1, TP53, LGALS4, PTEN
